Gene lists read by software from the paper's tables and supplementary files (Rummagene). Names were converted to human gene symbols, whatever the organism studied; row order is not kept.

Genes (21): TET1, SMO, RUNX1, SRSF2, BCR, IDH1, FLT3, ABL1, TET2, NRAS, KRAS, MET, WT1, KIT, ASXL1, NPM1, IDH2, EP300, EZH2, TSC1, TP53
Column: 41467_2024_55691_MOESM8_ESM.xlsx-Fig_1e_1f-Unnamed_0

Genes (9): FGFR1, CDH26, CXCL6, AXIN1, PTCH1, CCL25, SHH, ADRA2A, WNT9A
Column: 41467_2024_55691_MOESM8_ESM.xlsx-Fig_4g-Unnamed_0

Paper: PMC11724044
